Gene lists read by software from the paper's tables and supplementary files (Rummagene). Names were converted to human gene symbols, whatever the organism studied; row order is not kept.

Genes (6): IGF1R, KDR, EGFR, NGFR, MET, PDGFRB
Column: 13046_2023_Article_2623.nxml--Family
Caption: As mentioned above, to investigate alterations in RTKs (common RTKs are listed in Table **1**)  Classification of common RTKsEGFRIGFRPDGFRVEGFRFGFRNGFRHGFREPHRROR

Paper: PMC10044411
